Paper: PMC5159298
Gene lists read by software from the paper's tables and supplementary files (Rummagene). Names were converted to human gene symbols, whatever the organism studied; row order is not kept.

Column: v1.xml-Table_2-Gene
Genes (7): OPRM1 PENK CYP19A1 AR TH GAPDH HPRT1
